Paper: PMC3109102
Source: Rummagene, which extracts columns of genes from supplementary tables. Genes are given as human symbols even where the study used another organism, and not in the table's order.

Column: v1.xml-Table_1-NTF
Genes (7): CTF1, LIF, VEGFA, HGF, CNTF, NTF3, GDNF

Column: v1.xml-Table_3-NTF
Genes (6): BDNF, HGF, GDNF, CNTF, VEGFA, NTF3
